Source: Rummagene, which extracts columns of genes from supplementary tables. Genes are given as human symbols even where the study used another organism, and not in the table's order.

Genes (70): AGTR1, AMBN, ANGPT4, ANGPTL3, ANGPTL7, APOD, AREG, AZU1, BMP4, BPIFA2, BPIFA3, BPIFB2, CCK, CHIT1, CHP2, CMA1, CRABP1, CRHR1, CRHR2, CSF3, CSPG5, CST4, CTSE, CTSG, DCD, DEFA5, DEFA6, DEFB1, DMBT1, ENDOU, FABP4, FABP7, FGF12, FGF17, FGF19, FGF8, GDF3, GDNF, GFAP, GLP1R, GUCA2A, HTR1A, HTR3C, IFNK, IFNL1, IL13RA2, IL37, KIR2DL4, KNG1, MTNR1B, MUC4, NR1H4, NR2E1, NR5A1, OBP2A, ORM1, ORM2, PCSK1, PCSK2, PDIA2, RBP2, RBP4, RXRG, SAA2, SCT, SCTR, SERPINA3, SLIT1, TSHR, UCN3
Column: 12672_2025_2038_MOESM1_ESM.csv--immunegene

Genes (31): ASCL1, BARX1, CHD5, DMRT1, EBF3, FEV, FOXA3, FOXD3, GATA4, HES7, HOXD13, LMX1B, MYOG, NEUROD1, NEUROG3, NKX2-2, NKX2-5, NKX6-1, PAX5, PDX1, PROX1, RAG2, RBP2, RXRG, SOX2, SP7, ZFP42, ZIM2, ZNF257, ZNF560, ZNF716
Column: 12672_2025_2038_MOESM2_ESM.csv--TF

Paper: PMC11896907
